Gene lists read by software from the paper's tables and supplementary files (Rummagene). Names were converted to human gene symbols, whatever the organism studied; row order is not kept.

Genes (10): APEX1, ERCC1, HR, MRC1, MRE11, MSH2, NR1H2, RAD51, RAD52, RPA1
Column: cdr-7-6.nxml-Table_2-DNA_repair_pathway

Genes (7): ABCC1, ABCC10, ABCC2, ABCC4, ABCG2, ATP7B, SLC31A2
Column: cdr-7-6.nxml-Table_3-Unnamed_0

Genes (9): ALDH1A1, CD177, CD24, CD44, HLF, NANOG, POU5F1, PROM1, SOX2
Column: cdr-7-6.nxml-Table_4-OCSC_marker

Genes (10): AR, ESR1, ESR2, ESRRA, NR1I2, NR1I3, NR2F6, NR4A1, NR4A3, PPARG
Column: cdr-7-6.nxml-Table_5-Gene_name

Paper: PMC10905178
